Paper: PMC5341974
Gene lists read by software from the paper's tables and supplementary files (Rummagene). Names were converted to human gene symbols, whatever the organism studied; row order is not kept.

Column: oncotarget-07-73216.nxml--Gene_s
Caption: study, including chromosome, position, band, alleles A/B, gene(s), and role(s), are shown in Table **3**  Candidate SNP dataADH4ADH1BADH1CADH7BMP4SCG5HEATR3CDH1SMG6PRPSAP2MYO1DHAP1RNF43PTPN2C18orf1SMAD7DCCLAMA5BACH1NCRNA00110RUNX1TFF1CHEK2HSCBXBP1FAM19A5
Genes (25): ADH1B ADH1C ADH4 ADH7 BACH1 BMP4 CDH1 CHEK2 DCC HAP1 HEATR3 HSCB LAMA5 LDLRAD4 MYO1D PRPSAP2 PTPN2 RNF43 RUNX1 SCG5 SMAD7 SMG6 TAFA5 TFF1 XBP1
